Paper: PMC8177065
Source: Rummagene, which extracts columns of genes from supplementary tables. Genes are given as human symbols even where the study used another organism, and not in the table's order.

Column: NIHMS1677478-supplement-Source_Data_Figure_6.xlsx-Figure_6g-gene
Caption: Statistical Source Data
Genes (116): EDC4, BIRC3, SERPINB11, UBXN4, ALDH3B1, NAALAD2, CCNL2, MROH5, TTC23, CSE1L, EML2, TMEM80, AP1M2, USP36, KAZN, NECAP2, RABGGTA, VPS11, ZNF516, FGFR1, SLC25A44, WAC, RLIG1, CYB5R1, CAPG, UNC93B1, SASS6, NDEL1, DAZAP2, CYP4F8, TIMCC, GNL3, FER1L5, ATOSB, CWC15, SPINT1, KIR2DS4, DPP4, LZTR1, TPSB2, TRA2A, PSMD2, KRTCAP2, ABO, OAZ3, OGFOD2, ANGPTL4, VPS26C, CYFIP2, SEMA3B, PKD1L2, CR2, MAP2K7, PIN1, UBL5, DNAJC10, RPL4, CACNA2D2, RHBG, CNP, USP21, SYNE1, STPG1, PRR36, TCEA2, ZDHHC5, OAZ2, CTNND1, VPS13D, CYTH2, PLCD3, DERL2, CCDC28B, ORC2, RIBC2, SLC44A2, CCPG1, SENP3, ANKRD49, TEPSIN, EFS, NOL11, INTS3, UNC13A, SMYD2, TJAP1, CDC16, PSMA1, TSPAN32, SLC12A4, CACNA2D3, FOLR3, RMP64, TAF1C, LGALS3, ZCCHC8, PRB1, SETDB1, MAEA, EBNA1BP2, ASIC3, HPX, NPHP1, TRAPPC11, ERBB3, OAZ1, DRAP1, CPLANE1, RFC5, PDHB, MFSD12, PAQR6, ATG3, CKB, SMTN, MUC20

Column: NIHMS1677478-supplement-Source_Data_Figure_6.xlsx-Figure_6g-gene_name
Caption: Statistical Source Data
Genes (121): CCPG1, TRAPPC11, HPX, PDHB, SMTN, INTS3, SMYD2, BIRC3, ZNF516, TTC23, CDC16, DNAJC10, OAZ2, CCDC28B, PSMD2, UBL5, TEPSIN, NDEL1, CPLANE1, CYP4F8, ORC2, MUC20, CSE1L, ALDH3B1, MAEA, LZTR1, PKD1L3, SLC12A4, MROH5, EML2, CYTH2, NPHP1, TMEM80, LGALS3, NBPF12, RIBC2, ZCCHC8, NOL11, FGFR1, SASS6, PLCD3, CYFIP2, NBPF9, UHRF1, EBNA1BP2, NECAP2, DERL2, ATG3, OAZ3, PSMA1, FER1L5, VPS26C, UBXN4, SLC44A2, CACNA2D3, DPP4, SERPINB11, KIR2DS4, CYB5R1, ASIC3, PAQR6, RABGGTA, ANGPTL4, KRTCAP2, OGFOD2, TCEA2, TIMCC, WAC, SPINT1, DRAP1, RLIG1, DAZAP2, SYNE1, NBPF11, RHBG, TPSB2, GNL3, CAPG, RMP64, NAALAD2, SEMA3B, CR2, PRB1, KAZN, SENP3, CNP, MAP2K7, ABO, TJAP1, MFSD12, CKB, USP36, EDC4, CTNND1, STPG1, ATOSB, UNC13A, TAF1C, CCNL2, ERBB3, SETDB1, AP1M2, ZDHHC5, VPS13D, CWC15, OAZ1, RFC5, PIN1, FOLR3, CACNA2D2, EFS, VPS11, UNC93B1, TSPAN32, ANKRD49, SEC22B, TRA2A, CEACAM20, USP21, SLC25A44, RPL4
